Gene lists read by software from the paper's tables and supplementary files (Rummagene). Names were converted to human gene symbols, whatever the organism studied; row order is not kept.

Genes (28): ACTC1, ANXA2, CKAP4, EEF2, EIF3D, ESYT1, FLNB, FLOT1, FRG1, GANAB, GGT7, GNAI3, HADHA, HNRNPF, HNRNPK, LDHA, LDHB, MYO1B, PCBP1, PDIA4, PDIA6, PGK1, RACK1, SFXN1, SVIL, TFRC, VAPB, VDAC2
Column: thnov15p8377s1.pdf-0-Prot_Name

Genes (29): ACSL3, ANXA1, BTF3, CALR, CCN1, DDX3X, DRG1, FLOT2, GNL3L, HLA-B, IMP3, LMNB1, MLEC, MYOF, NCEH1, NMT1, NOL6, NOS1AP, OAT, PDIA3, PODXL, PPT1, RAB14, RAC2, SQOR, SRSF7, UQCRC2, VAPA, VAT1
Column: thnov15p8377s1.pdf-1-Prot_Name

Genes (22): ARPC4, BLMH, BUD31, CAPZB, CD59, DLD, EFHD2, ETFB, H1-0, IRF9, KDM2B, MMP14, MT-ATP6, P4HA2, PIM1, PPIA, PRDX3, RAB5C, RBM39, RCN1, SFRP1, TMED9
Column: thnov15p8377s1.pdf-3-Prot_Name

Genes (27): BAG2, CALU, CHD4, COPB2, DAD1, HMGB3, ICAM1, IFRD2, KPNB1, LAS1L, MGME1, MGST1, NOL10, PAN3, PELP1, POFUT3, PWP1, RAP1B, RBM3, SNTG1, STT3B, STX7, TACO1, TGM2, TRPM5, TRPV2, XRN2
Column: thnov15p8377s1.pdf-4-Prot_Name

Genes (27): ABCC3, ADAM8, ARF4, ASPH, ATP5PD, BRAF, CAND1, CCDC88A, CDC5L, EDC4, EHBP1, ERH, HSPB1, KIF5A, KLHL6, KPRP, MCM5, NIPAL4, NSA2, OGG1, SERPINE1, SGPL1, STT3A, TBL3, TTI2, UXS1, ZMYM5
Column: thnov15p8377s1.pdf-5-Prot_Name

Paper: PMC12374587
